Paper: PMC9529939 (part 2 of 2)
Gene lists read by software from the paper's tables and supplementary files (Rummagene). Names were converted to human gene symbols, whatever the organism studied; row order is not kept.

Column: 41398_2022_2188_MOESM1_ESM.xlsx-Table_S4-Table_S4_General_population_Imagen_CNV_descriptives
Caption: by gene name, chromosome location, inheritance, and frequency for all 5 cohorts in Tables **S1**  SUPPLEMENTAL TABLES
Genes (66): CSMD1, DIMT1, DEFB124, CCDC148, RTN4, GRIK2, DOC2A, TLCD3B, RABGAP1L, IER3, CCHCR1, FIBCD1, FLOT1, NAT1, PRKN, IPO11, SNX29, RSRC1, DEFB115, HAPSTR1, POU5F1, CTNNA3, PSORS1C2, JMY, MAPK3, HACE1, CDH13, TMEM219, PSD4, YPEL3, LINGO2, CD47, IFT57, UGP2, ALDOA, TBX6, GLIS3, FYN, TCF19, RBFOX1, ACTN2, TRDN, PSORS1C1, CGNL1, HLA-C, NKAIN2, PTPRJ, SBSPON, MICA, KDM4B, MVP, KCTD13, CDSN, TERF1, PTPRD, TAOK2, GDPD3, ASTN2, CCSER1, CDIPT, INO80E, ASPHD1, KDM5A, PACRG, PPP4C, SDK1

Column: 41398_2022_2188_MOESM1_ESM.xlsx-Table_S4-Unnamed_2
Caption: by gene name, chromosome location, inheritance, and frequency for all 5 cohorts in Tables **S1**  SUPPLEMENTAL TABLES
Genes (25): PSPC1, TBL1XR1, MAPK3, AHR, SLC9A3, USP2, ADCY5, KDM5A, PRKAB2, RYR3, NPAS2, GNB4, ASS1, PRKG1, ID1, CREBBP, NKX2-1, GRIN2A, HTR7, MAPK8, NCOR1, PLCB1, BMAL2, MTNR1A, LIPC

Column: 41398_2022_2188_MOESM1_ESM.xlsx-Table_S4-Unnamed_3
Caption: by gene name, chromosome location, inheritance, and frequency for all 5 cohorts in Tables **S1**  SUPPLEMENTAL TABLES
Genes (11): CREBBP, TRIP12, CUL3, TBL1XR1, KDM5B, GIGYF2, LRRC4C, MAP1A, KANSL1, TSC1, LZTR1

Column: 41398_2022_2188_MOESM1_ESM.xlsx-Table_S4-Unnamed_4
Caption: by gene name, chromosome location, inheritance, and frequency for all 5 cohorts in Tables **S1**  SUPPLEMENTAL TABLES
Genes (1139): AHRR, ZNF350, CSF1R, NCKAP5, ALS2CL, STARD13, C6orf118, KRTAP5-6, CXCR4, ZNF639, KANK2, SLCO1B1, OR4C5, FARS2, RMND5B, TTC27, LRRC70, TPTE2, ZNF614, ADAMTS3, OR2T33, SLX4, WSCD1, DNAI2, KRT86, SIRAL1, ABLIM2, MME, SBF2, CARD9, TOP3B, N4BP3, EFEMP2, DEFB128, HCN1, MYOM2, RNF7, CCDC171, TNFRSF19, B4GALNT3, DSG3, FRG1, OGN, ARPP21, C1QTNF9B, MED15, H2BC14, OR3A2, HDAC9, ZNF880, TBX1, STARD3NL, BAZ1A, GCSAML, UMAD1, SNRPA1, OR4X2, CD160, OR2Y1, OR4A47, TRAK1, ARVCF, MTX2, H2BC13, SPPL2C, FUBP3, CD19, TRIP13, DOCK8, ADAMTS20, DSEL, CBL, FAT1, COL28A1, NXN, NELL1, AGPAT5, LYPLAL1, SP110, CSTF3, ABCC4, FMO5, RBP2, SLC7A4, QPRT, GLCCI1, ARGFX, NOL8, NPSR1, ZNF124, PELI1, CHORDC1, CASQ2, KRTAP5-3, KANK1, NPHP1, NLRP3, KLKB1, GDF6, P2RX6, CDR2, ZSCAN5A, FHIT, NTAN1, TVP23C, LAMA4, ZNF470, TINAG, DTD2, PRODH, BTN3A2, RBBP9, ZNF90, HYCC1, DEFA6, DEFB135, MBD3L3, SRBD1, RPA3, MAST2, ARHGAP24, PSD3, CHAT, OR4C46, YPEL2, SCARF2, PRSS50, OR51F2, OR2A5, EPSTI1, ZNF681, RNF115, ACOT11, OR4B1, ZNF341, HUS1B, C5orf46, OR4C11, ZNF615, PLIN2, JADE1, ZNF669, TM2D1, PLXNA2, CENPN, DEFB118, CFAP69, RNF217, DNAJC21, CRPPA, RLN2, TCP11L1, SP140L, PARS2, PARD6G, SPN, VTI1B, HMGXB3, ANXA8, DCDC1, TBXAS1, SACK1E, PDE10A, H2AC13, CENPP, ZNF117, CXCL3, MSMB, ZNF737, MPHOSPH6, LILRA6, PF4, MAP1LC3B2, ANXA11, C16orf54, OR2G2, COMT, PPP1R12B, TXNL4A, OR52R1, SMYD4, IL24, SETD3, ZNF841, CERS5, BCL2L13, HIPK3, DKK1, CLTCL1, CDH18, EEPD1, MYH9, FPR3, TSPYL5, SLC66A2, RAB17, MYO10, GRAMD1C, RBP3, BCL2L1, MFRP, PLGRKT, LYZL2, CLNK, CSRP2, KRT83, TLE1, SLC47A2, NCAPG2, PRLH, MICAL3, MBL2, RNF26, OR14K1, MAP3K5, ZSWIM7, GRK7, SMR3B, OR2M3, CCDC85C, GSC2, CCN6, FER, DECR1, C11orf68, TVP23C-CDRT4, MPV17L, MACC1, RPUSD2, IFIT2, DPYD, ZNF331, IL4R, PCDH15, GLB1L2, GADD45G, ADGRE1, SNAP29, SPATA31D1, ABITRAM, CCDC32, ADIPOR1, OTOA, FMO3, FMN1, NKX2-8, SNORC, CDRT4, LILRA5, BTN2A2, CTSB, TUBGCP5, PCMTD1, NFATC1, CEP85L, PCM1, PMP22, PSMD7, KRT85, DEFB119, ZNF155, OR2A25, XRN1, SLC26A2, GPD1L, SEZ6L2, OR2B11, ZNF583, OLFM1, FBXL7, CD36, GPR85, FAM135B, IRGM, INSR, NSMCE3, FIMP1, CNTNAP2, ADGRL3, ANO3, EML6, CDC42, TTC23L, TNK2, FAN1, NSMCE1, TNFSF15, EPHX4, AGAP9, UNC93A, KRTAP21-3, CRHR1, POLR3F, DEFB134, HJV, OR2C3, ANTXRL, RBFA, PRRT2, NOP14, SGSM1, TPRG1, TBCD, CELA3B, NUDT17, B4GALT1, PRKCE, DEFB126, ALPG, GPR52, ZNF665, POLR3GL, DMXL1, FIBP, LRRC49, GK5, ZDHHC8, SLC2A14, MUC15, CYB5R1, RAI14, DGCR2, STAU2, TIAM1, ISX, CTSW, NDFIP2, KIF22, MARF1, CHL1, PDZD9, ULK4, RGS12, LTBP1, COX4I2, TTC34, VANGL1, BIRC6, AGAP6, RABIF, PROP1, CDC45, CMYA5, MBD3L5, MTMR10, ICA1, CEP20, SWAP70, TMPO, OR2A2, TUBGCP4, SPOCK2, TCAF2, C16orf46, GCNT2, TFB2M, DIS3L2, PTCHD3, DNAH17, C4BPB, TRIML2, C1GALT1, PFKFB2, ZNF675, IL19, NPIPA5, CD300C, FAM13A, ZNF695, RTL10, RTN4R, TDP1, TAS2R20, ZG16, NUDT2, ZNF613, SCNN1B, PDE1C, KLF13, TM2D3, MYORG, WDR1, IFT38, IKBKE, DYRK3, IMMP2L, DLGAP2, SCLT1, KRTAP5-4, CYFIP1, STK38L, RBM8A, CDRT15, LIX1L, TAS2R31, NUBPL, LRRC4C, ARL14EPL, ZNF133, CHMP4B, CMC2, AGAP4, HAUS6, NPIPA7, INSL6, PRKD3, SYCE1, FGL1, IQGAP1, FUT8, CD300A, OR2F2, NEU2, OTUD7A, IL38, CTNNAL1, OSBPL3, BHMT2, AK8, SFTPD, ZSCAN29, MPHOSPH8, ZNF488, ZNF736, SPMIP6, RABEP2, TSSK2, VSTM4, ARSB, LRRK1, ZNF534, CLN8, ARHGEF10, VN1R2, PIGR, FER1L6, FAM25G, KNL1, VWA3B, SLFN13, IQGAP2, OR14A2, OGDHL, ENTREP2, ZNF582, ORM2, NHLRC1, TCAF1, KANSL1, SLC25A3, ATMIN, PAPOLG, COMMD10, FLYWCH2, APOL2, CD300LB, TMEM273, MCAM, CHRNA7, TP53BP1, PAK1IP1, ASB13, SH3YL1, NBN, VWA3A, ZNF610, ANO5, SYT2, PLEKHA5, TMEM14C, SGCG, CNST, FAM110C, PDE4D, TAS2R50, IGSF6, CFAP46, KIF19, COLEC12, SLC6A19, CNTN4, ZNF45, CCNK, SPOCK3, MCF2L, FAM25C, ATXN2L, F2RL2, DYNC2I1, ZNF677, ZNF141, PPARGC1B, ZNF721, DEFA4, ARHGAP22, LRRTM3, SDC2, ZNF804B, PAX9, SLFN11, TENT2, METTL9, SLC25A1, IL36B, COL6A3, CUL2, GRK4, ERV3-1, COX18, MUS81, ADORA2B, KCNB2, SLFN12, TBC1D2B, KIF25, SPACA9, ZBBX, SMIM3, ANKRD35, ACTRT2, ALG10, TUFM, VN1R4, UGT1A10, MLYCD, UQCRC2, MAP1A, TEX47, BRIX1, GP1BB, SACS, ZNF92, ZNF71, SLC38A11, LAT, ERC1, AK3, SEC16A, SYT8, FAM170B, ATP9B, ZNF679, TAS2R19, KRT84, ZNF680, OR1C1, CHSY1, STH, SRP54, NSUN7, OR4C15, MTHFD2L, ESS2, ESYT2, PLEK, LZTR1, CBR3, HSBP1L1, NGLY1, AMACR, TIGD6, MLPH, LILRB5, RANBP1, C1QTNF3, SPINK4, NFATC2IP, C6orf52, TARS3, API5, C1D, PRDM16, COL27A1, ACACB, INTU, OR14A16, UBAP1, RRN3, OR4X1, REM1, BTBD8, FLYWCH1, SEMA6D, MAZ, GRM7, SEMA4D, GLDC, OSBPL10, ATP6V1C1, PIWIL1, CTXN3, KCNMB3, ZNF404, PATJ, PIK3AP1, INSL4, MEP1B, KCNH5, TRIML1, DOP1B, OR13G1, CLUL1, ABCC6, CPED1, ZNF649, NINJ2, IGSF11, TRAM1L1, NMNAT3, ARHGEF37, FSTL5, ST8SIA5, UGT1A1, TEKT3, DEFB136, ARG2, PMPCA, ADAD2, KRTAP5-5, POLR3E, OMD, IL20, TTYH2, SLC8A1, PLN, OR2G3, ANKRD17, ZFP42, DEPDC7, RPL38, FARP1, WASHC2A, TMEM18, SNAPC4, SPATA13, ZNF528, PMFBP1, BTBD17, CERS3, WSB1, C10orf53, MSH6, ALDH1A2, RPS6KA2, CEP72, MIOS, ZNF471, ZNF16, CTAGE6, NFAM1, SLC15A5, LYZL1, RNASET2, AQP12A, H2AC14, OSGIN2, NCOA4, LVRN, OR51T1, CELA3A, PAK5, LILRB2, RNFT2, KDM1B, DIP2B, ZNF525, SMYD3, CDKAL1, FCMR, SLC2A9, SLC6A13, IL1RN, KRTAP21-1, PENK, OR4A5, F11, KRTAP21-2, WDFY4, GOLGB1, TFG, NDUFAF7, RERGL, LHFPL2, CMTM8, TP63, CIMAP2, ALPP, OR4C16, SH3D19, RIMBP2, FLT4, GOLGA6L1, RTN4RL1, DNAJC15, CETN1, TRIP12, ZNF860, ZNF578, OR6B1, EFCAB11, ZNF221, WWOX, ADGRG7, A2M, PPFIA2, CXCL2, UFD1, AGTPBP1, PZP, SH2B1, ZNF138, ABCC1, MSR1, MAPT, HIRIP3, OR2M2, KLHL12, DACT2, OR4P4, KSR1, SEC23B, HTT, ENTR1, TRPM1, KCNE1, NOMO3, SNX32, OR6F1, CFHR4, SPNS3, EIF2D, MEAK7, ANKRD34A, CFL1, OR2A14, KRTAP19-8, PABPC4L, C10orf71, SP140, DIS3, BID, ZNF300, RGS7, ANXA8L1, MIPEP, RBM19, TMEM14B, OR11L1, WFDC1, BHMT, KDM8, ITGA10, LARP4, NCOA7, GGTLC3, ARL15, DMGDH, DOK7, ZFP28, IFITM10, GPR142, ACYP2, CYP4V2, DEFB127, TTC19, BDH1, CCDC85B, MRPL40, ADD1, SLC47A1, VAV3, ZNF74, SAMD12, CSTF2T, DARS1, MYT1, THSD4, KLRG1, ZNF750, ATP2A1, APOL1, OR1A2, IRF4, OR2M7, CHST3, CTSD, IKBIP, RPL7, LYPD5, SUGCT, SLTM, ZNF432, OSBP2, KRTAP5-2, GJB6, NIPA1, LARGE1, DGCR8, ATP1B3, SGCZ, BIN1, CLIC5, WNT5B, NPFFR2, LILRA4, SLC18A3, AEBP2, STEAP1, RLN1, HSD17B2, FAM186A, SLC16A14, TFDP2, ZNF518B, PDE6A, PI4KA, KCNG2, BMERB1, SLC12A7, QKI, SPACA4, TNFRSF11B, CD300LD, BTN3A1, OR2T12, PEX11B, ZNF107, DGCR6, PPBP, UQCRB, CABS1, KDM5B, PAOX, KHDRBS2, ZNF845, HGFAC, TTC22, FOSL1, PLAC9, ZNF774, DZANK1, SLC25A21, GLB1L3, KRTAP8-1, LRRC18, GALNTL6, ZNF732, CYP2E1, SH3BP2, DCT, TIMM23B, ANKRD50, CPQ, DOCK10, FRMPD2, TECRL, OR51S1, PTDSS1, ATXN1, SLC17A6, FBXO36, TPMT, OR4C3, COL21A1, VPS54, PLEKHH1, AGMO, SULT2B1, SPC24, C1QTNF5, PTPN20, PDXDC1, VPREB1, BEND3, RB1CC1, THSD7B, FBXL14, USH2A, KCNG4, RASSF5, ACSL3, ZMYM2, CTDP1, APAF1, EXOC2, NBPF10, OR2F1, BRDT, MOSMO, TTC4, KIF1A, XYLT1, GNB1L, ZNF557, DPP6, CLSTN2, PIK3R3, TSC1, LRRN3, DGCR6L, PDZK1, MTPAP, DERA, TXNIP, ZNF682, AKNA, RETREG1, CLDN5, SMIM11, CUL3, LILRA3, STEAP2, MAPKAPK2, OXSM, ERCC6, NAALADL2, MROH7, RPUSD4, IQSEC3, C1orf116, SLC2A3, LRBA, OVOL1, ABL1, RCL1, RIMBP3, DRAP1, SLC6A12, ZNF217, RDH10, C6orf15, VLDLR, TPPP, VRK1, GPR180, TMEM254, RRAGA, DPP10, MBD3L4, RAD1, EXOC4, H3C10, SACK1B, AADAC, GDF2, CPNE8, OR1G1, TTLL2, DISC1, AFDN, SMIM17, CRKL, NIPA2, SPNS1, RPS3A, TXNRD2, NGEF, ZMYM5, OR1D2, SLCO1B3, TRIM32, DEFB123, HTRA3, KLHL22, MTERF3, IL10, HCLS1, TOGARAM2, SLC75A1, OR2A12, FRMD1, GDF10, AHCTF1, PIAS3, ADNP2, RPA1, DNLZ, ZNF273, MAK, TRAP1, CH25H, OPRPN, DOCK6, TUSC3, SERPIND1, GFI1B, NCOA3, INPP5E, ATP11A, YOD1, OR14C36, TIMM23, AKAP13, MBD3L2, CXCL5, TNR, FCN1, KIAA1549L, GIGYF2, FZD10, RAD52, SMR3A, IL36RN, KIF24, FAM229B, RPSA2, FBXO40, COX10, JAK2, SPRING1, ZNF670, OR1A1, MTG1, THAP7, HSPH1, POLR3C, C4BPA, NOTCH1, HPSE2, CST9L, CRYL1, CLRN1, FDFT1, HPCAL1, ORM1, HM13, PIGH, RCAN1, QRFP, LIMA1, HOMER1, MALL, SLC45A2, BCAT1, ZNF283, SPSB1, ASPN, SLC6A18, MAP7, NAALAD2, SPRN, DSG4, KCNV2, ATP2C2, ITGB8, BBS9, PDSS2, ALDH3A2, NKD2, ITPR2, C22orf39, HS3ST3B1, COBLL1, ZNF93, CYP2C19, TANGO2, ZNF765, TRHDE, FOCAD, RBP1, SH3TC1, DEFB116, SUPT3H, SLC7A13, ZNF486, MAPDA, TMIE, FCAMR, FAM3D, SYT10, ELP1, HTR1E, TMEM154, CSNK1A1, ZNF667, SMCO2, RALYL, TRPM3, PTPRK, PTGIS, ENOX1, MYH11, EEF2K, TRMT2A, LIPA, ADAMTS17, ZNF622, RNF111, H6PD, AZIN1, FAM20C, PIBF1, FAM149A, USP7, MFN1, DRGX, HEATR1, PGBD3, GNAT3, HIRA, FAM170A, SELENOS, CNTN6, MAP3K8, ZNF577, VIT, PAGR1, AGR3, C1QTNF9, JAM2, NAT2, PTPRM, KBTBD11, B3GLCT, TUBE1, ECM2, ZNF808, CEP57L1, PPFIBP1, MTUS1, CD300E, MSANTD1, TRIM58, CYP2C18, EXOC3, NDE1, AIFM3, UNC80, HACD2, NCOR2, TGDS, DGKB, ZNF813, IL21R, GPRC5C, DEFB121, SLC6A5, OR4S1, OR2M4

Column: 41398_2022_2188_MOESM1_ESM.xlsx-Table_S5-Table_S5_General_population_Generation_Scotland_CNV_descriptives
Caption: by gene name, chromosome location, inheritance, and frequency for all 5 cohorts in Tables **S1**  SUPPLEMENTAL TABLES
Genes (151): BRINP3, NLGN1, MAML1, RANBP17, CNTNAP5, CGNL1, CCSER1, KDM5A, CSMD3, TEFM, MRPL48, INTS11, ORAI2, B3GAT1, RRM2B, COMTD1, MACROD2, SH3TC2, CALHM2, CDH13, ATP5MK, AKT3, PTPRJ, ZNF540, CCDC77, DENND1A, PACSIN1, MMRN1, DEFB115, PRKRIP1, LUZP2, GREB1L, INA, PICALM, MXRA8, PDE2A, OR12D3, ZNF573, PRKN, TAF5, TAF11, TNNI3K, SDF4, PDCD11, ANKFY1, DVL1, SLC7A5, NEGR1, SNCA, DNAJB13, WDR87, BANK1, CTNNA3, SNRPC, MACIR, MRNIP, ZNF571, SIPA1L3, CRLF3, PTPRD, OR2J2, USP20, MSRA, CCDC167, B3GALT6, ZNF311, SNX29, RNF130, RASGRP1, TSPAN5, LTC4S, VSIG10, VDAC2, ATAD5, GRM5, THUMPD1, RET, PTN, PACRG, RASGEF1A, MDGA1, SQSTM1, TTLL10, OTUD6B, LRPPRC, AGAP1, TCF4, CNTN5, ALKBH4, ICA1L, ZNF607, FCHSD2, NRG3, CYB5D2, BLTP3A, GLIS3, ARHGAP10, DEFB124, LDB2, LINGO2, ZNF793, TBC1D9B, ADAP2, MARS2, SCNN1D, DGKI, GPER1, PCGF6, MON1B, UBR5, MED27, NR3C2, MICA, UNG, RASGEF1C, WSB2, RFC5, NPAS3, EYS, ZFP30, RBFOX1, STARD10, PPIP5K2, HAPSTR1, RSRC1, PAM, ASTN2, TBL2, CSMD1, ARAP1, OR14J1, RFTN2, PAAF1, COA4, ZNF569, OR5V1, TNFRSF4, KCNIP4, SDK1, SYCE1L, NUP160, UBE2J2, NPY, C1QTNF7, FPGT-TNNI3K, AVL9, ILRUN, ATG16L2, MAN1A2, VPS35L, ADGRA3

Column: 41398_2022_2188_MOESM1_ESM.xlsx-Table_S5-Unnamed_2
Caption: by gene name, chromosome location, inheritance, and frequency for all 5 cohorts in Tables **S1**  SUPPLEMENTAL TABLES
Genes (48): ADCY8, AHR, ADCY2, TNFRSF11A, ADK, GNG7, CREM, SLC9A3, TGS1, PRKACG, MYBBP1A, NTRK2, GNG11, TBL1XR1, BMAL1, GRIN2B, TYMS, PRKG1, BMAL2, MTNR1A, RPE65, KDM5A, GNGT1, GRIN2A, ADCYAP1, ID1, GRIA4, CRX, NLGN1, ITPR1, ATF5, ADA, AANAT, HTR7, ADORA2A, HNF1B, PLCB1, ADIPOQ, MAPK8, CLDN4, SUV39H2, PSPC1, RYR2, BHLHE40, KCNJ5, PRKAB2, CACNA1C, NOS2

Column: 41398_2022_2188_MOESM1_ESM.xlsx-Table_S5-Unnamed_3
Caption: by gene name, chromosome location, inheritance, and frequency for all 5 cohorts in Tables **S1**  SUPPLEMENTAL TABLES
Genes (35): CACNA1C, TRIP12, ARID1B, NRXN1, MBD5, TBL1XR1, SPAST, NBEA, NUP155, NR3C2, MYT1L, CAPRIN1, TSC2, TEK, DHCR7, SMARCA2, ANKRD11, GRIN2B, CUL3, KMT2C, TSHZ3, DEAF1, TCF4, WAC, POMGNT1, LZTR1, TBCK, KDM5B, SHANK2, CELF4, AUTS2, BRAF, ACTB, KATNAL2, ANK3
